Paper: PMC6538695
Gene lists read by software from the paper's tables and supplementary files (Rummagene). Names were converted to human gene symbols, whatever the organism studied; row order is not kept.

Column: 41598_2019_44235_MOESM1_ESM.docx-1-Human_GeneSymbol
Caption: no treatment before or after SIV inoculation. The animals are described in Supplementary Table **S1**  Supplementary Tables and Figures
Genes (382): ACKR1, ACTB, ACTG1, ADAR, AGFG1, AIFM1, AKT1, AKT2, AKT3, ANGPT1, ANGPT2, APOBEC3F, APOBEC3G, APOBEC3H, APOE, APOL1, ARHGAP32, ATF2, ATF3, ATM, ATP5F1B, ATR, BSG, BST2, C2, C4A, C4B, CASP1, CASP9, CCL11, CCL13, CCL17, CCL18, CCL2, CCL20, CCL22, CCL23, CCL25, CCL27, CCL28, CCL3, CCL5, CCL7, CCL8, CCNT1, CCR1, CCR10, CCR2, CCR3, CCR4, CCR5, CCR6, CCR7, CCR8, CCR9, CD14, CD151, CD209, CD244, CD247, CD27, CD274, CD28, CD4, CD40, CD40LG, CD44, CD5, CD55, CD69, CD74, CD80, CD86, CD8A, CD8B, CDC25C, CFB, CHUK, CIITA, CISH, CLEC4M, CPT2, CR1, CREBBP, CTLA4, CTSG, CUL5, CX3CR1, CXCL10, CXCL11, CXCL12, CXCL6, CXCL8, CXCR2, CXCR3, CXCR4, CXCR5, CXCR6, CYCS, DDX39B, DDX3X, DDX53, DEFB1, DHX9, DMXL1, DNAJB1, DYSF, EDN1, EIF2AK1, EIF2AK2, EIF2AK3, EIF2AK4, ELOA, FAS, FASLG, FCGR2A, FCGR2B, FDPS, FGF2, FOXP3, FURIN, FYN, GATA3, GML, GNLY, GSK3B, GYPA, GZMA, GZMB, GZMK, GZMM, HSP90AA1, HTATSF1, ICAM1, ICAM3, ICOS, ICOSLG, IFIH1, IFIT1, IFIT2, IFIT3, IFITM1, IFITM2, IFITM3, IFNA1, IFNA14, IFNA16, IFNA2, IFNA4, IFNA8, IFNAR1, IFNAR2, IFNB1, IFNG, IFNGR1, IFNGR2, IFNL1, IFNL2, IFNL3, IFNLR1, IFNW1, IGF1, IKBKB, IKBKE, IKBKG, IL10, IL10RA, IL10RB, IL11RA, IL12A, IL12B, IL12RB1, IL12RB2, IL13, IL13RA1, IL15, IL15RA, IL16, IL17A, IL17B, IL17RA, IL17RB, IL17RC, IL17RD, IL17RE, IL18, IL18R1, IL18RAP, IL19, IL1A, IL1B, IL1R1, IL1R2, IL1RN, IL2, IL20, IL21, IL21R, IL22, IL23A, IL25, IL27, IL2RA, IL2RB, IL2RG, IL3, IL33, IL36RN, IL38, IL3RA, IL4, IL4R, IL5, IL5RA, IL6, IL6R, IL6ST, IL7, IL7R, IL9, IL9R, IPO5, IRAK1, IRAK4, IRF1, IRF3, IRF5, IRF7, IRF9, ISG15, ITGA1, ITGA2, ITGB1, IVNS1ABP, JAK1, JAK2, JAK3, JUN, KEAP1, KLRG1, KPNA1, KPNA2, LCP2, LEF1, LIG4, LTA, LTB, LYPD4, MAP2K1, MAP2K2, MAP2K3, MAP2K4, MAP2K6, MAP2K7, MAP4, MAPK1, MAPK10, MAPK11, MAPK12, MAPK13, MAPK14, MAPK3, MAPK8, MAPK9, MBL2, MED28, MED6, MIF, MMP9, MX1, MYD88, NCR1, NFE2L2, NFKB1, NFKB2, NFKBIA, NFKBIB, NFKBIL1, NLRP3, NLRX1, NOD2, NOS2, NUP153, NUP85, NUP98, NXF1, OAS1, OAS2, OAS3, OASL, PABPN1, PARP1, PDCD1, PML, POLR1H, PPIA, PPP2R2B, PRF1, PRKCA, PRKCB, PSMB8, PSMB9, PTPRC, RAF1, RANBP1, RANBP2, RAP1A, RARB, RELA, RIGI, RNASEL, RORA, RORB, RORC, RSAD2, SELL, SLC14A1, SLC4A1, SLPI, SOCS3, SPN, STAT1, STAT2, STAT4, STAT5A, STAT5B, STAT6, STAU2, SYK, TAP1, TAP2, TAPBP, TBK1, TBX21, TCF4, TGFA, TGFB1, TICAM1, TIRAP, TLR2, TLR3, TLR4, TLR7, TLR8, TLR9, TNF, TNFRSF10A, TNFRSF10B, TNFRSF10C, TNFRSF10D, TNFRSF11A, TNFRSF11B, TNFRSF19, TNFRSF1A, TNFRSF9, TNFSF10, TRAF3, TRAF6, TRIM10, TRIM21, TRIM22, TRIM25, TRIM27, TRIM32, TRIM37, TRIM5, TSG101, TYK2, UNG, USP18, VDAC1, VDR, VEGFA, VEGFB, VEGFC, XCL1, XCR1, XPO1, XRCC5, YWHAH, ZAP70, ZC3HAV1

Column: 41598_2019_44235_MOESM1_ESM.docx-1-EnsEmbl_ID_Human_genome_assembly_GRCh38_p12
Caption: no treatment before or after SIV inoculation. The animals are described in Supplementary Table **S1**  Supplementary Tables and Figures
Genes (29): C4A, C4B, CCL22, CLEC4M, CR1, EIF2AK4, FCGR2B, FURIN, GNLY, GZMM, HSP90AA1, IFITM2, IFNL1, IFNL3, IL3RA, JUN, KEAP1, MAPK13, MAPK14, MAPK9, MED28, NUP85, NUP98, OAS3, PABPN1, RANBP2, TGFB1, TNFRSF10B, TNFRSF10C

Column: 41598_2019_44235_MOESM1_ESM.docx-3-Locus
Caption: no treatment before or after SIV inoculation. The animals are described in Supplementary Table **S1**  Supplementary Tables and Figures
Genes (12): CD244, CXCR2, DDX53, EIF2AK3, IFIT3, IFNGR1, IL18RAP, IL37, IRF9, LEF1, RANBP2, STAU2
